Paper: PMC9950459
Source: Rummagene, which extracts columns of genes from supplementary tables. Genes are given as human symbols even where the study used another organism, and not in the table's order.

Column: 41598_2023_28157_MOESM3_ESM.xlsx-Supplementary_Table_2-SYMBOL
Caption: proteins with significant differences (q < 0.1 and fold change ≥ 1.25) (Supplementary Table **S2**)  Supplementary Information 3
Genes (240): IL5 IL17RC GPC5 UBE2N ARSB KRAS KLK7 PSME3 S100A6 CAMK1 SERPINE1 TPT1 PPA1 CNDP1 UFM1 PRDX6 CA2 IGFBP1 CTSD DPT CYCS PRTN3 LAG3 ACVRL1 SFTPD NID1 HK1 GDF2 COL8A1 NCR2 CRIPTO MBD4 HNRNPA2B1 OAS1 AKR1A1 ISG15 BAD ENO2 MB CRTAM NR1D1 GPI FYN NPPB ENO1 KIR3DL2 FGFR3 YWHAZ YWHAE KLK4 MAPK11 PLG CCL13 CD63 ASAH2 CCL5 SERPINE2 CD33 CSF3 CSRP3 FGF19 PIM1 XCL1 WNK3 OMD CHST2 CST3 MAP2K3 ERBB4 BGN MAPK13 EPO ERAP1 CCL19 KIF23 NUDCD3 IGFBP4 YWHAQ ICOSLG MAPK3 VWF CXCL9 AKT2 UBE2I TAGLN2 CFL1 FAM107B PYY YWHAB SCARB2 ARG1 HTRA2 FGF8 PTPN11 NRG1 PRKCA EIF4A3 KLRK1 PCSK7 TNFSF9 TYMS EDA OSM MAPKAPK2 IFNG MMP8 GNS EIF5 PRL TPO CD38 IGFBP3 SFN UFC1 CD80 ETHE1 AFP PA2G4 TPSG1 PPY PRSS3 HAAO KLK8 MMP10 TYRO3 DCN PSME1 IL4 CCL16 FABP1 RPS3A NXPH1 ERP29 SUMO3 PEBP1 BTC SOD1 A2M AIF1 TNFRSF10B NCR1 GCG SPHK2 STAT3 CTF1 IFNB1 GDF11 NRG4 PLA2G5 EHMT2 PDGFC NLGN4X AURKA NPPA GDI2 PGF PFDN5 PRKCQ MYBPC1 CD226 MSR1 PLA2G10 FGFR4 CRK HSP90AB1 NANOG ENTPD5 EFNB3 HSPA1A ROBO3 CDH2 ACP5 LIFR TNNI3 IL12RB2 ANXA6 ZNRF3 IL34 CST5 XPNPEP1 CBX5 GREM1 DSCAM MMP1 SOST VEGFD TACSTD2 MED1 NAAA NTRK2 POMC CTSV AGRP CHST6 ADAM9 NOTCH2 FGF12 ESR1 IFNGR2 IL17A CSF3R TNFRSF4 JAML PPIA FABP5 PRDX1 ALDOA TFPI IFNA7 KIRREL3 IL13 APOM CXCL8 NMT1 TPI1 EPHA5 EIF4H NID2 THBS2 TLR2 HSPA8 IL6 HNRNPAB TPM4 TKT STIP1 ASGR1 ACY1 MAPK8 AURKB HDAC8 BCL2L2 PDIA3 PROK1 DYNLRB1 PIANP MATN3 GHRL GZMH KIR3DS1
